Paper: PMC7339218
Source: Rummagene, which extracts columns of genes from supplementary tables. Genes are given as human symbols even where the study used another organism, and not in the table's order.

Column: JCMM-24-7378-s002.xlsx-ILMN_121_Konig_run_info-Unnamed_5
Caption: and low O2 is captured by the heatmaps shown in Figure 1A‐C and Figure **S1**  Table S1A  Click here for additional data file
Genes (10): C9 HSPB8 TWF1 MAB21L3 MSH5 C5 WHR1 BAG6 ELSPBP1 CENPX
